Paper: PMC7116474
Source: Rummagene, which extracts columns of genes from supplementary tables. Genes are given as human symbols even where the study used another organism, and not in the table's order.

Column: EMS107273.nxml--Enzyme
Caption: interaction partners of FAHD1, as listed in the BioPlex (Huttlin et al., 2015) network (**Table 3**)  Potential interaction partners of FAHD proteins, as listed in the BioPlex (Huttlin et al., 2015) network of different versions. Highlighted in gray are proteins that are listed in the newest versions 2 and 3 of the network. Other proteins were listed in early versions of the network but removed in the latest stable version 3. Localization and description of the proteins was gathered from the Human Protein Atlas (Uhlen et al., 2005; Fagerberg et al., 2014; Uhlen et al., 2010) and the UniProt (Wasmuth and Lima, 2017) databaseARL2PTRHD1CPT2DHRS4DHTKD1FSD1INHACLUHMTERFD1NDUFS6OR10H3PNPT1UBR3BOLA3DBTFAHD2BFCER1AFCGR2ALCN8OMPSETXSOX2TAS2R41ZNF287FAHD2AHSPD1
Genes (7): CS FAHD1 FH IDH2 KLK15 MDH2 OGDH

Column: EMS107273.nxml--Interaction
Genes (26): ARL2 BOLA3 CLUH CPT2 DBT DHRS4 DHTKD1 FAHD2A FAHD2B FCER1A FCGR2A FSD1 HSPD1 INHA LCN8 MTERF3 NDUFS6 OMP OR10H3 PNPT1 PTRHD1 SETX SOX2 TAS2R41 UBR3 ZNF287
